Gene lists read by software from the paper's tables and supplementary files (Rummagene). Names were converted to human gene symbols, whatever the organism studied; row order is not kept.

Genes (9): CCND1, CDH1, CDX2, ETS1, FOXO1, FOXO3, ID2, NFKB1, SIRT1
Column: onco-12-1-348.nxml--Gene
Caption: target genes dysregulated in hematologic malignancies, only Cdh1 is downregulated in three leukemic lineages (**Table 2**)  Some of the Mir-9 targets dysregulated in leukemiaCDH1ETS1NFKB1FOXO1CDX2CCNG1 (cyclin G1)SIRT1ID2FOXO3CCND1

Paper: PMC5939831
